Source: Rummagene, which extracts columns of genes from supplementary tables. Genes are given as human symbols even where the study used another organism, and not in the table's order.

Genes (32): ATP5F1B, ATP5F1D, ATP5F1E, ATP5ME, ATP5MF, ATPAF2, COX15, COX5B, COX6B1, COX6C, COX7A2, COX7B, COX7C, COX8A, MT-CO1, MT-CO2, NDUFA1, NDUFA11, NDUFA13, NDUFA2, NDUFA3, NDUFA9, NDUFB1, NDUFB11, NDUFB2, NDUFB4, NDUFS5, NDUFS6, UQCR11, UQCRH, UQCRQ, VPS9D1
Column: jciinsight-7-159566-s208.xlsx-Dendritic_cells-Unnamed_5
Caption: Supplemental table 5

Genes (41): ACO2, AIFM1, APH1A, APH1B, ATP5F1B, ATP5F1D, ATP5F1E, ATP5ME, ATP5MF, ATPAF2, COX15, COX5B, COX6B1, COX6C, COX7A2, COX7B, COX7C, COX8A, CYB5R3, FIS1, HSD17B10, MT-CO1, MT-CO2, NDUFA1, NDUFA11, NDUFA13, NDUFA2, NDUFA3, NDUFA9, NDUFB1, NDUFB11, NDUFB2, NDUFB4, NDUFS5, NDUFS6, PRDX5, UCP2, UQCR11, UQCRH, UQCRQ, VPS9D1
Column: jciinsight-7-159566-s208.xlsx-Dendritic_cells-Unnamed_9
Caption: Supplemental table 5

Genes (13): CD74, HLA-A, HLA-B, HLA-C, HLA-DMA, HLA-DPB1, HLA-DRA, MR1, PSMB8, PSMB9, TAP1, TAP2, TAPBP
Column: jciinsight-7-159566-s208.xlsx-Dendritic_cells-Unnamed_13; jciinsight-7-159566-s208.xlsx-Dendritic_cells-Unnamed_17
Caption: Supplemental table 5

Genes (36): ACTB, CCND1, EIF1AX, EIF2B3, EIF3B, EIF3C, EIF3D, HSPA5, MAP2K2, MAPK1, PDPK1, PPP1CC, PTBP1, RPL10, RPL10A, RPL11, RPL13, RPL13A, RPL15, RPL26, RPL29, RPL3, RPL37A, RPL5, RPL6, RPL7, RPS18, RPS2, RPS27A, RPS27L, RPS29, RPS3A, RPS5, RPS6, RRAS, SREBF1
Column: jciinsight-7-159566-s208.xlsx-Dendritic_cells-Unnamed_21
Caption: Supplemental table 5

Genes (41): BAP1, CDC23, DNAJC27, DNAJC5, ELOB, ELOC, HLA-A, HLA-B, HLA-C, HSPA1L, HSPA4, HSPA5, NEDD4L, PSMA2, PSMA4, PSMA6, PSMB10, PSMB8, PSMB9, PSMC3, PSMD3, PSMD9, PSME1, PSME2, RPS27A, SACS, SMURF1, SUGT1, TAP1, TAP2, UBA1, UBE2G2, UBE2I, UBE2J1, UBE2L6, USP1, USP25, USP38, USP48, USP5, USP51
Column: jciinsight-7-159566-s208.xlsx-Dendritic_cells-Unnamed_25
Caption: Supplemental table 5

Genes (12): BAX, IFI6, IFIT3, IFITM1, IFITM2, IFITM3, IFNAR2, ISG15, MX1, PSMB8, RELA, TAP1
Column: jciinsight-7-159566-s208.xlsx-Dendritic_cells-Unnamed_29
Caption: Supplemental table 5

Genes (19): ACTB, ACTG1, CAMK2G, CCR7, CD226, HLA-A, HLA-B, HLA-C, HLA-DRA, ICAM3, IL2RG, IL3RA, KLRD1, LTB, LTBR, MICB, RELA, TNFSF10, TYROBP
Column: jciinsight-7-159566-s208.xlsx-Dendritic_cells-Unnamed_33
Caption: Supplemental table 5

Genes (23): ATP6AP1, ATP6V1C1, ATP6V1E1, ATP6V1F, BET1L, CTSD, CTSZ, GPAA1, HLA-A, HLA-B, HLA-C, HLA-DRA, NAPA, PIKFYVE, PRDX5, RAB5C, TAP1, TUBA1A, TUBA1B, TUBA4A, TUBB, VAMP2, VTI1B
Column: jciinsight-7-159566-s208.xlsx-Dendritic_cells-Unnamed_38
Caption: Supplemental table 5

Genes (19): CNOT11, CNOT7, DIS3, EXOSC8, LTB, MAPK1, PABPN1, PARN, PPM1J, PPP2R5B, PRKACA, PRKAR2B, PSME1, PSME2, PSMF1, PTPA, TNFSF10, TNFSF12, YWHAH
Column: jciinsight-7-159566-s208.xlsx-Dendritic_cells-Unnamed_42
Caption: Supplemental table 5

Genes (26): CD226, CFL1, FYN, HLA-A, HLA-B, HLA-C, HSPA1L, HSPA4, HSPA5, IRAK4, JAK3, KLRD1, LILRB1, LIMK1, MAP2K2, MAP3K10, MAPK1, MICB, RAC2, RELA, RRAS, TNFSF10, TYROBP, ULBP2, WAS, WASL
Column: jciinsight-7-159566-s208.xlsx-Dendritic_cells-Unnamed_46
Caption: Supplemental table 5

Genes (27): EIF3B, EIF3C, EIF3D, EIF4EBP1, FKBP1A, MAPK1, PDPK1, PLD3, PPM1J, PPP2R5B, PRKCE, PRKCZ, PTPA, RAC2, RHOA, RHOH, RPS18, RPS2, RPS27A, RPS27L, RPS29, RPS3A, RPS5, RPS6, RPS6KB2, RRAS, TSC1
Column: jciinsight-7-159566-s208.xlsx-Dendritic_cells-Unnamed_50
Caption: Supplemental table 5

Genes (26): ARAF, BAX, CCND1, CCND3, CXCL8, EIF4EBP1, GNAI2, GNB1, GNB2, GNG2, IRAK4, ITGB2, LIMK1, MAP2K2, MAPK1, MMP9, NFKBIB, PLD3, PRKCE, PRKCZ, RAB11FIP2, RAC2, RELA, RHOA, RHOH, RRAS
Column: jciinsight-7-159566-s208.xlsx-Dendritic_cells-Unnamed_54
Caption: Supplemental table 5

Genes (11): CEBPD, HSPA1L, HSPA4, HSPA5, INSIG1, P4HB, SCAP, SREBF1, SREBF2, UBXN4, VCP
Column: jciinsight-7-159566-s208.xlsx-Dendritic_cells-Unnamed_58
Caption: Supplemental table 5

Genes (32): ARAF, CACNA1D, CAPNS1, CCND1, CDC23, CDKN2B, CXCL8, DLAT, DLD, E2F1, E2F4, E2F5, EIF4EBP1, EP400, ING1, KAT2B, MAP2K2, MAPK1, MAPKAPK3, PARP1, PCGF2, PDHX, PHF19, PML, PPM1J, PPP2R5B, PRKCZ, PTPA, RRAS, SMAD5, STING1, TGFB1
Column: jciinsight-7-159566-s208.xlsx-Dendritic_cells-Unnamed_62
Caption: Supplemental table 5

Genes (14): ACTB, ACTG1, ARHGDIB, CASP2, DFFB, LIMK1, NAIP, NFKBIB, PARP1, PARP12, PARP4, RELA, TNFSF10, TNFSF12
Column: jciinsight-7-159566-s208.xlsx-Dendritic_cells-Unnamed_66
Caption: Supplemental table 5

Genes (14): ACTB, ACTG1, ACTR2, ARPC4, EZR, FYN, MAPK1, PLD3, PRKCE, PRKCZ, RAC2, RPS6KB2, WAS, YES1
Column: jciinsight-7-159566-s208.xlsx-Dendritic_cells-Unnamed_70
Caption: Supplemental table 5

Genes (23): ABL1, ACTB, ACTG1, AFDN, ARHGAP1, ARHGAP4, CLDN12, EZR, F11R, GNAI2, ICAM3, ITGB2, MAP2K2, MAPK1, MMP9, PRKCE, PRKCZ, RAC2, RHOA, RHOH, TIMP1, WAS, WASL
Column: jciinsight-7-159566-s208.xlsx-Dendritic_cells-Unnamed_74
Caption: Supplemental table 5

Genes (23): ARAF, EIF4EBP1, ELK1, FYN, ITGA9, ITGB2, MAP2K2, MAPK1, MKNK1, PPM1J, PPP1CC, PPP1R10, PPP1R14A, PPP1R14B, PPP2R5B, PRKACA, PRKAR2B, PRKCE, PTPA, RAC2, RRAS, STAT3, YWHAH
Column: jciinsight-7-159566-s208.xlsx-Dendritic_cells-Unnamed_78
Caption: Supplemental table 5

Genes (15): APH1A, APH1B, CD4, HLA-A, HLA-B, HLA-DMA, HLA-DPB1, HLA-DRA, ICOSLG, IL10, ITGB2, JAK3, KLRD1, LGALS9, STAT3
Column: jciinsight-7-159566-s208.xlsx-Dendritic_cells-Unnamed_82
Caption: Supplemental table 5

Genes (28): BCL10, CCND1, CCND3, CXCL8, FYN, IFIT3, IFNAR2, IL10, IL1B, IRAK4, IRF7, ISG15, LTB, MAP2K2, MAPK1, PDPK1, PRKCE, PRKCZ, RAC2, RELA, RRAS, STAT3, STING1, TGFB1, TNFSF10, TNFSF12, TRAF1, YES1
Column: jciinsight-7-159566-s208.xlsx-Dendritic_cells-Unnamed_86
Caption: Supplemental table 5

Genes (10): HLA-A, HLA-B, HLA-DMA, HLA-DRA, ICOSLG, IL10, IL21R, IL2RG, STAT3, TGFB1
Column: jciinsight-7-159566-s208.xlsx-Dendritic_cells-Unnamed_90
Caption: Supplemental table 5

Genes (13): ABL1, E2F1, HDAC1, HDAC11, IL2RG, MAP2K2, MAPK1, PDPK1, PPM1J, PPP2R5B, PTPA, RRAS, TPP1
Column: jciinsight-7-159566-s208.xlsx-Dendritic_cells-Unnamed_94
Caption: Supplemental table 5

Genes (15): IL1B, IL1R2, IL21R, IL2RG, IL3RA, IL7R, MAP2K2, MAP3K10, MAP3K21, MAPK1, NDUFA13, PIM1, RRAS, STAT3, TGFB1
Column: jciinsight-7-159566-s208.xlsx-Dendritic_cells-Unnamed_98
Caption: Supplemental table 5

Genes (11): GNAI2, GNAO1, GNB1, GNB2, GNG2, IRAK4, MAPK1, NFKBIB, PRKACA, PRKAR2B, RELA
Column: jciinsight-7-159566-s208.xlsx-Dendritic_cells-Unnamed_102
Caption: Supplemental table 5

Genes (11): BAK1, IFI6, IFITM1, IFITM2, IFITM3, IRF1, IRF9, ISG15, MED14, MX1, STAT1
Column: jciinsight-7-159566-s208.xlsx-Macrophages-Unnamed_9
Caption: Supplemental table 5

Genes (28): ACTB, ACTR2, ARF5, ARHGAP5, ARPC4, BCAR3, CDC42, ILKAP, ITGA4, ITGAL, ITGAM, ITGB2, NCK2, PFN1, PIK3C2A, PPP1R12A, PXN, RHOA, RHOC, RHOG, RHOT1, RND3, ROCK1, RRAS, RRAS2, SOS2, VASP, WAS
Column: jciinsight-7-159566-s208.xlsx-Macrophages-Unnamed_14
Caption: Supplemental table 5

Genes (18): ATP5F1E, ATP5ME, ATP5MF, COX7C, COX8A, CYB5A, MT-CO2, NDUFA9, NDUFB10, NDUFB2, NDUFB7, NDUFS6, NDUFS7, UQCR10, UQCRC1, UQCRFS1, UQCRQ, VPS9D1
Column: jciinsight-7-159566-s208.xlsx-Macrophages-Unnamed_18
Caption: Supplemental table 5

Genes (19): CDC42, CLEC7A, FCAR, FCER1G, FCGR1A, FCGR2B, ITGA4, ITGAL, ITGAM, ITGB2, PIK3C2A, PLCB2, PRKCI, RHOA, RHOC, RHOG, RHOT1, RND3, TLR10
Column: jciinsight-7-159566-s208.xlsx-Macrophages-Unnamed_22
Caption: Supplemental table 5

Genes (25): CDC42, CFL1, COL18A1, FCER1G, HLA-A, HLA-B, HLA-C, HLA-F, HSPA5, HSPA6, HSPA8, ITGAL, JAK3, MAP3K13, NFATC1, PIK3C2A, PXN, ROCK1, RRAS, RRAS2, SOS2, TNFSF10, TYROBP, ULBP2, WAS
Column: jciinsight-7-159566-s208.xlsx-Macrophages-Unnamed_26
Caption: Supplemental table 5

Genes (22): ATP5F1E, ATP5ME, ATP5MF, COX7C, COX8A, CYB5A, FURIN, GPX4, MT-CO2, NDUFA9, NDUFB10, NDUFB2, NDUFB7, NDUFS6, NDUFS7, UCP2, UQCR10, UQCRC1, UQCRFS1, UQCRQ, VDAC1, VPS9D1
Column: jciinsight-7-159566-s208.xlsx-Macrophages-Unnamed_30
Caption: Supplemental table 5

Genes (6): CCL20, CXCL1, CXCL3, CXCL8, S100A8, S100A9
Column: jciinsight-7-159566-s208.xlsx-Macrophages-Unnamed_35
Caption: Supplemental table 5

Genes (23): CDC42, CXCL1, CXCL8, EIF4EBP1, GNAI2, GNG11, GNG2, ITGAM, ITGB2, LASP1, PIK3C2A, PLCB2, PRKCI, RAB11FIP2, RHOA, RHOC, RHOG, RHOT1, RND3, ROCK1, RRAS, RRAS2, VASP
Column: jciinsight-7-159566-s208.xlsx-Macrophages-Unnamed_40
Caption: Supplemental table 5

Genes (22): ACTB, ARHGAP4, ARHGAP5, CDC42, CYBA, F11R, GNAI2, ICAM3, ITGA4, ITGAL, ITGAM, ITGB2, MSN, PIK3C2A, PRKCI, PXN, RHOA, ROCK1, SELPLG, SPN, VASP, WAS
Column: jciinsight-7-159566-s208.xlsx-Macrophages-Unnamed_44
Caption: Supplemental table 5

Genes (19): ADCY7, ARHGEF11, CD4, CDC42, GNAI2, GNG11, GNG2, PIK3C2A, PLCB2, PRKCI, PXN, RHOA, RHOC, RHOG, RHOT1, RND3, ROCK1, RRAS, RRAS2
Column: jciinsight-7-159566-s208.xlsx-Macrophages-Unnamed_48
Caption: Supplemental table 5

Genes (21): CDC42, DDIT4, EIF4E, EIF4EBP1, FKBP1A, HIF1A, PIK3C2A, PPP2CA, PRKCI, RHOA, RHOC, RHOG, RHOT1, RICTOR, RND3, RPS25, RPS3A, RPS6, RPS6KB2, RRAS, RRAS2
Column: jciinsight-7-159566-s208.xlsx-Macrophages-Unnamed_52
Caption: Supplemental table 5

Genes (19): CCL20, CXCL1, CXCL11, CXCL2, CXCL3, CXCL8, CXCL9, GNAI2, IL1R1, IL1R2, IL1RAP, IL33R, ITGA4, ITGAM, ITGB2, MSN, SDC4, SELL, SELPLG
Column: jciinsight-7-159566-s208.xlsx-Macrophages-Unnamed_56
Caption: Supplemental table 5

Genes (27): APEX1, ATP5F1E, CXCL8, GABPB1, H1-10, H3-3A, HIF1A, LDHA, MLYCD, NAMPT, NDRG1, NDUFA9, NDUFB10, NDUFB2, NDUFB7, NDUFS6, NDUFS7, PGK1, POLR1D, SREBF1, TIMM50, TSPO, TUBA1A, TUBA4A, UCP2, UQCRFS1, VDAC1
Column: jciinsight-7-159566-s208.xlsx-Macrophages-Unnamed_60
Caption: Supplemental table 5

Genes (7): FADD, FAS, FCER1G, HLA-A, HLA-B, HLA-C, HLA-F
Column: jciinsight-7-159566-s208.xlsx-Macrophages-Unnamed_64
Caption: Supplemental table 5

Genes (19): CCR5, COL16A1, COL18A1, COL9A2, CXCL3, CXCL8, CXCL9, CXCR3, FAS, IGFBP5, IL1R1, IL1R2, IL1RAP, IL33R, LY96, MYH9, SMAD7, STAT1, TGFB1
Column: jciinsight-7-159566-s208.xlsx-Macrophages-Unnamed_68
Caption: Supplemental table 5

Genes (12): ACTB, ARHGDIB, FADD, FAS, LMNA, NAIP, PARP9, ROCK1, SPTAN1, TNFSF10, TNFSF12, TRAF2
Column: jciinsight-7-159566-s208.xlsx-Macrophages-Unnamed_72
Caption: Supplemental table 5

Genes (12): ACTB, ACTR2, ARPC4, CDC42, FCGR1A, FYB1, NCK2, PRKCI, PXN, RPS6KB2, VASP, WAS
Column: jciinsight-7-159566-s208.xlsx-Macrophages-Unnamed_76
Caption: Supplemental table 5

Genes (24): ANAPC1, BAP1, BIRC6, DNAJB14, DNAJC17, DNAJC8, HLA-A, HLA-B, HLA-C, HLA-F, HSPA5, HSPA6, HSPA8, PSMA1, PSMB10, PSMB3, PSMB9, PSMD8, PSME2, SMO, UBA1, UBE2O, USP1, USP4
Column: jciinsight-7-159566-s208.xlsx-Macrophages-Unnamed_80
Caption: Supplemental table 5

Genes (24): BAD, CSK, CXCL8, FCGR2B, INPP5K, IRF7, IRF9, ISG15, LILRB3, NFATC1, PIK3C2A, PRKCI, RRAS, RRAS2, SHC3, SOS2, STAT1, TGFB1, TNFSF10, TNFSF12, TNFSF13B, TNFSF4, TNFSF9, TRAF2
Column: jciinsight-7-159566-s208.xlsx-Macrophages-Unnamed_84
Caption: Supplemental table 5

Genes (17): ACVR2B, CCR5, CD4, CXCR3, HLA-A, HLA-B, ICOS, IL33R, IRF1, ITGB2, JAK3, NFATC1, NOTCH1, PIK3C2A, STAT1, TGFB1, TNFSF4
Column: jciinsight-7-159566-s208.xlsx-Macrophages-Unnamed_88
Caption: Supplemental table 5

Genes (20): ACTB, EIF1, EIF2B1, EIF4E, EIF5, HSPA5, PIK3C2A, RPL28, RPL39, RPL5, RPL7, RPLP1, RPS25, RPS3A, RPS6, RRAS, RRAS2, SOS2, SREBF1, WARS1
Column: jciinsight-7-159566-s208.xlsx-Macrophages-Unnamed_92
Caption: Supplemental table 5

Genes (13): CCR5, CD4, CXCR3, HLA-A, HLA-B, ICOS, IRF1, ITGB2, JAK3, NFATC1, NOTCH1, PIK3C2A, STAT1
Column: jciinsight-7-159566-s208.xlsx-Macrophages-Unnamed_96
Caption: Supplemental table 5

Genes (29): ACVR2B, CDC42, COL18A1, CXCL8, FTL, GNAI2, HIF1A, IL1R1, IL1R2, IL1RAP, IL33R, ITGA4, ITGAL, ITGB2, PIK3C2A, PRKCI, RHOA, RHOC, RHOG, RHOT1, RND3, ROCK1, RPS6KB2, RRAS, RRAS2, SMAD7, SMO, SOS2, TGFB1
Column: jciinsight-7-159566-s208.xlsx-Macrophages-Unnamed_100
Caption: Supplemental table 5

Genes (18): BAD, EIF4E, EIF4EBP1, H3-3A, ITGA4, ITGAL, ITGB2, NFATC1, PIK3C2A, PLA2G4A, PPP1R12A, PPP2CA, PRKCI, PXN, RRAS, RRAS2, SOS2, STAT1
Column: jciinsight-7-159566-s208.xlsx-Macrophages-Unnamed_104
Caption: Supplemental table 5

Genes (17): CDC42, CYBA, IRF1, JAK3, LYZ, MAP3K13, PIK3C2A, PPP1R12A, PPP2CA, PRKCI, RHOA, RHOC, RHOG, RHOT1, RND3, S100A8, STAT1
Column: jciinsight-7-159566-s208.xlsx-Macrophages-Unnamed_108
Caption: Supplemental table 5

Genes (15): ACVR2B, BATF, FCER1G, HLA-A, HLA-B, HLA-C, HLA-F, IRF9, JAK3, NFATC1, PIK3C2A, PPP2CA, RRAS, RRAS2, STAT1
Column: jciinsight-7-159566-s208.xlsx-Macrophages-Unnamed_112
Caption: Supplemental table 5

Genes (17): ACTB, CCL20, CXCL1, CXCL11, CXCL2, CXCL3, CXCL8, CXCL9, GNAI2, IL1R1, ITGA4, ITGB2, MSN, MYH9, SDC4, SELL, SELPLG
Column: jciinsight-7-159566-s208.xlsx-Macrophages-Unnamed_116
Caption: Supplemental table 5

Genes (10): ACTB, FAS, HLA-A, HLA-B, HLA-C, HLA-F, ICAM3, ITGAL, TNFSF10, TYROBP
Column: jciinsight-7-159566-s208.xlsx-Macrophages-Unnamed_120
Caption: Supplemental table 5

Genes (18): EFTUD2, FCER1G, FCGR1A, FCGR2B, HLA-A, HLA-B, HLA-C, HLA-F, LSM5, NFATC1, PIK3C2A, PRPF31, PRPF6, RRAS, RRAS2, SNU13, SOS2, TNFSF13B
Column: jciinsight-7-159566-s208.xlsx-Macrophages-Unnamed_124
Caption: Supplemental table 5

Genes (15): CD4, FCER1G, FCGR1A, FCGR2B, GNAI2, GNG11, GNG2, HLA-A, HLA-B, NFATC1, PIK3C2A, PLCB2, RRAS, RRAS2, SOS2
Column: jciinsight-7-159566-s208.xlsx-Macrophages-Unnamed_128
Caption: Supplemental table 5

Genes (14): CTSH, CTSL, CTSV, CTSW, DYNLT2, HLA-A, HLA-B, HLA-C, HLA-F, PRDX6, TUBA1A, TUBA4A, TUBG2, VAMP2
Column: jciinsight-7-159566-s208.xlsx-Macrophages-Unnamed_132
Caption: Supplemental table 5

Genes (13): ACVR2B, CCR5, CD4, HLA-A, HLA-B, ICOS, IL33R, ITGB2, JAK3, NOTCH1, PIK3C2A, TGFB1, TNFSF4
Column: jciinsight-7-159566-s208.xlsx-Macrophages-Unnamed_136
Caption: Supplemental table 5

Genes (10): ACVR2B, CDC42, IRF7, MAP4K1, RRAS, RRAS2, SMAD7, SOS2, TGFB1, VDR
Column: jciinsight-7-159566-s208.xlsx-Macrophages-Unnamed_140
Caption: Supplemental table 5

Genes (11): ACTR2, ARPC4, CD4, CDC42, CSK, FCER1G, HLA-A, HLA-B, NFATC1, PIK3C2A, WAS
Column: jciinsight-7-159566-s208.xlsx-Macrophages-Unnamed_144
Caption: Supplemental table 5

Genes (6): FAS, FCER1G, HLA-A, HLA-B, HLA-C, HLA-F
Column: jciinsight-7-159566-s208.xlsx-Macrophages-Unnamed_147
Caption: Supplemental table 5

Genes (9): BATF, CCL20, FCER1G, HIF1A, IL1R1, IL21R, JAK3, NFATC1, RUNX1
Column: jciinsight-7-159566-s208.xlsx-Macrophages-Unnamed_151
Caption: Supplemental table 5

Genes (9): CACNB1, CCR5, CD4, FAS, FCER1G, GNAI2, GNG11, GNG2, PRKCI
Column: jciinsight-7-159566-s208.xlsx-Macrophages-Unnamed_155
Caption: Supplemental table 5

Genes (13): CD1C, COL18A1, FCER1G, FCGR1A, FCGR2B, HLA-A, HLA-B, HLA-C, HLA-F, PIK3C2A, PLCB2, STAT1, TYROBP
Column: jciinsight-7-159566-s208.xlsx-Macrophages-Unnamed_159
Caption: Supplemental table 5

Genes (7): FCER1G, HLA-A, HLA-B, ICOS, IL21R, STAT1, TGFB1
Column: jciinsight-7-159566-s208.xlsx-Macrophages-Unnamed_163
Caption: Supplemental table 5

Genes (8): AP2B1, FCER1G, HLA-A, HLA-B, HLA-C, HLA-F, PIK3C2A, PPP2CA
Column: jciinsight-7-159566-s208.xlsx-Macrophages-Unnamed_167
Caption: Supplemental table 5

Genes (45): ATP5F1B, ATP5F1D, ATP5F1E, ATP5ME, ATP5MF, ATP5MG, COX5A, COX5B, COX6A1, COX6B1, COX6C, COX7A1, COX7A2, COX7A2L, COX7B, COX7C, COX8A, COXFA4, CYB5A, CYC1, MT-CO2, MT-ND3, MT-ND4, NDUFA1, NDUFA11, NDUFA12, NDUFA13, NDUFA2, NDUFA3, NDUFA5, NDUFA6, NDUFA7, NDUFA8, NDUFB1, NDUFB11, NDUFB2, NDUFB3, NDUFB4, NDUFB6, NDUFS2, NDUFS6, NDUFS7, NDUFS8, UQCR11, UQCRQ
Column: jciinsight-7-159566-s208.xlsx-Endothelial_cells-Unnamed_5
Caption: Supplemental table 5

Genes (70): ACLY, ADAM10, ARG2, ATG13, ATG14, ATG4A, ATG4B, ATG7, ATP5F1B, ATP5F1D, ATP5F1E, BAX, BCL2L11, COXFA4, CYC1, G6PD, GABARAP, GABARAPL2, GABPB2, GADD45B, GADD45G, GSK3B, H1-10, H3-3B, JUN, LDHB, MAPK1, MAPK12, MT-ND3, MT-ND4, MYCN, NDUFA1, NDUFA11, NDUFA12, NDUFA13, NDUFA2, NDUFA3, NDUFA5, NDUFA6, NDUFA7, NDUFA8, NDUFB1, NDUFB11, NDUFB2, NDUFB3, NDUFB4, NDUFB6, NDUFS2, NDUFS6, NDUFS7, NDUFS8, PFKM, PGAM1, PPIF, RARB, SIRT2, SIRT5, SLC25A4, SREBF1, STAT3, STK11, TIMM13, TIMM17A, TIMM8B, TOMM40L, TOMM5, TP53, TP73, VDAC1, VDAC2
Column: jciinsight-7-159566-s208.xlsx-Endothelial_cells-Unnamed_9
Caption: Supplemental table 5

Genes (41): ADCY7, ADCY9, BCAR1, CXCR4, ELK1, FOS, GNA11, GNA12, GNAI2, GNAL, GNB4, GNG11, GNG2, GNG5, HRAS, ITPR2, JUN, KRAS, MAP2K2, MAPK1, MAPK12, MAPK8, MYL12B, MYL6, MYL6B, MYL9, NRAS, PIK3C2A, PIK3CA, PLCB3, PRKCE, PRKCH, PXN, RAC1, RAP1A, RAP2A, RHOD, RHOG, RHOJ, ROCK1, RRAS
Column: jciinsight-7-159566-s208.xlsx-Endothelial_cells-Unnamed_13
Caption: Supplemental table 5

Genes (57): ACVR2A, ANAPC1, ANAPC2, CALM3, CAPN1, CAPNS1, CCNB2, CDC25B, CDK2, CDKN1A, CEBPB, CHEK2, CHP1, E2F4, E2F5, EIF4EBP1, ELF4, GADD45B, GADD45G, HRAS, ING1, IRF3, ITPR2, ITSN2, JUN, KRAS, MAP2K2, MAPK1, MAPK12, MAPKAPK5, MDM2, NRAS, PCGF2, PDHX, PDK3, PHF19, PIK3C2A, PIK3CA, PML, PPP2R3B, PPP2R5A, PPP2R5C, PPP2R5D, PPP3CB, PTEN, PTPA, RAP1A, RAP2A, RRAS, SMAD4, SMAD7, SMAD9, STING1, TGFB1, TGFBR2, TP53, YPEL3
Column: jciinsight-7-159566-s208.xlsx-Endothelial_cells-Unnamed_17
Caption: Supplemental table 5

Genes (56): ANAPC1, ANAPC2, B2M, BAG1, BAP1, BIRC2, CDC20, CDC34, DNAJB11, DNAJC10, DNAJC13, DNAJC2, DNAJC25, DNAJC27, DNAJC28, DNAJC5, ELOB, HLA-E, HSPA2, HSPB8, MDM2, NEDD4L, PSMA7, PSMB1, PSMB10, PSMB2, PSMC2, PSMC5, PSMD1, PSMD10, PSMD2, SASS6, STUB1, TAP2, THOP1, TRAP1, UBA1, UBA52, UBE2C, UBE2F, UBE2K, UBE2M, UBE2S, UBE2T, UBE2Z, UBE3B, USP1, USP15, USP18, USP20, USP22, USP25, USP32, USP34, USP40, USP49
Column: jciinsight-7-159566-s208.xlsx-Endothelial_cells-Unnamed_21
Caption: Supplemental table 5

Genes (23): CDKN1A, CEBPB, FOS, HRAS, JAK3, JUN, KRAS, MAP2K2, MAPK1, NRAS, PIK3C2A, PIK3CA, PTPN1, RAP1A, RAP2A, RRAS, SHC1, SOCS5, SOS1, STAT1, STAT2, STAT3, TYK2
Column: jciinsight-7-159566-s208.xlsx-Endothelial_cells-Unnamed_25
Caption: Supplemental table 5

Genes (42): ACTB, ACTG1, ACTN1, ACTN4, ARHGAP1, BCAR1, CD99, CLDN19, CTTN, CXCR4, EZR, GNAI2, ICAM3, ITGB1, JAM2, MAP2K2, MAP3K4, MAPK1, MAPK11, MAPK12, MAPK8, MMP14, MMP15, MYL6, PIK3C2A, PIK3CA, PRKCE, PRKCH, PXN, RAC1, RAP1A, RDX, ROCK1, SELPLG, SIPA1, TIMP1, TIMP3, VASP, VCAM1, VCL, WASL, WIPF1
Column: jciinsight-7-159566-s208.xlsx-Endothelial_cells-Unnamed_29
Caption: Supplemental table 5

Genes (43): ANGPT2, BAX, EIF4EBP1, FOS, GNA12, GNAI2, GNB4, GNG11, GNG2, GNG5, HRAS, IRAK1, ITGAV, JUN, KDR, KRAS, MAP2K2, MAP4K4, MAPK1, MAPK12, MAPK8, MYL12B, MYL9, NOX4, NRAS, PGF, PIK3C2A, PIK3CA, PLD6, PRKCE, PRKCH, RAB11FIP2, RAC1, RAP1A, RAP2A, RHOD, RHOG, RHOJ, ROCK1, RRAS, VASP, VCAM1, VEGFD
Column: jciinsight-7-159566-s208.xlsx-Endothelial_cells-Unnamed_33
Caption: Supplemental table 5

Genes (32): CDKN1A, FGFR1, HGF, HRAS, IGF2R, IL13RA1, IL3RA, INSR, KDR, KRAS, MAP2K2, MAP3K10, MAP3K12, MAPK1, MAPK11, MAPK12, MAPK8, NDUFA13, NGFR, NRAS, NTRK2, PDGFRA, PIM1, RAC1, RAP1A, RAP2A, RRAS, SOCS5, STAT3, TGFB1, TGFBR2, TYK2
Column: jciinsight-7-159566-s208.xlsx-Endothelial_cells-Unnamed_37
Caption: Supplemental table 5

Genes (12): BAK1, BAX, IFI35, IFI6, IFITM1, IFITM2, IFITM3, ISG15, MED14, STAT1, STAT2, TYK2
Column: jciinsight-7-159566-s208.xlsx-Endothelial_cells-Unnamed_41
Caption: Supplemental table 5

Genes (36): ACVR2A, FOS, HAVCR2, HLA-DMA, HLA-DMB, HLA-DPA1, HLA-DPB1, HLA-DQA1, HLA-DRA, HLA-E, HRAS, JAK3, JUN, KDR, KRAS, LGALS9, MAPK1, MAPK12, MAPK8, NRAS, PIK3C2A, PIK3CA, PPP2R3B, PPP2R5A, PPP2R5C, PPP2R5D, PTPA, RAP1A, RAP2A, RRAS, STAT1, STAT2, STAT3, TGFB1, TGFBR2, TYK2
Column: jciinsight-7-159566-s208.xlsx-Endothelial_cells-Unnamed_45
Caption: Supplemental table 5

Genes (24): CALM3, CSK, ELK1, FOS, FYN, HRAS, JUN, KRAS, LAT, LCP2, MAP2K2, MAPK1, MAPK8, NFKBIA, NRAS, PIK3C2A, PIK3CA, PPP3CB, RAC1, RAP1A, RAP2A, RRAS, SHB, SOS1
Column: jciinsight-7-159566-s208.xlsx-Endothelial_cells-Unnamed_49
Caption: Supplemental table 5

Genes (38): B2M, CFL1, CFL2, COL11A2, COL18A1, FYN, HLA-E, HRAS, HSPA2, ITGB1, JAK3, KRAS, LAT, LCP2, MAP2K2, MAP3K10, MAP3K12, MAP3K13, MAP3K3, MAP3K4, MAP3K6, MAPK1, MAPK11, MAPK12, NECTIN2, NRAS, PIK3C2A, PIK3CA, PXN, RAC1, RAP1A, RAP2A, ROCK1, RRAS, SOS1, TYK2, WASL, WIPF1
Column: jciinsight-7-159566-s208.xlsx-Endothelial_cells-Unnamed_53
Caption: Supplemental table 5

Genes (19): CCL2, CEBPB, ELK1, GSK3B, HRAS, JUN, KRAS, MAP2K2, MAPK1, MAPK11, MAPK12, MAPK8, NRAS, PIK3C2A, PIK3CA, RAP1A, RAP2A, RRAS, TIMP1
Column: jciinsight-7-159566-s208.xlsx-Endothelial_cells-Unnamed_57
Caption: Supplemental table 5

Genes (21): ADCY7, ADCY9, FOS, GNA11, GNA12, GNAI2, GNAL, GNB4, GNG11, GNG2, GNG5, IRAK1, JUN, MAPK1, MAPK11, MAPK12, MAPK8, NFKBIA, PRKACA, PRKAR1A, PRKAR1B
Column: jciinsight-7-159566-s208.xlsx-Endothelial_cells-Unnamed_61
Caption: Supplemental table 5

Genes (21): ACVR2A, AMH, FOS, HRAS, JUN, KRAS, MAP2K2, MAPK1, MAPK11, MAPK12, MAPK8, NRAS, RAP1A, RAP2A, RRAS, SMAD4, SMAD7, SMAD9, SOS1, TGFB1, TGFBR2
Column: jciinsight-7-159566-s208.xlsx-Endothelial_cells-Unnamed_65
Caption: Supplemental table 5

Genes (25): ABCB1, CEBPB, CSNK2B, ELK1, FOS, HRAS, JUN, KRAS, MAP2K2, MAP4K4, MAPK1, MAPK11, MAPK12, MAPK8, NFKBIA, NGFR, NRAS, PIK3C2A, PIK3CA, RAP1A, RAP2A, RRAS, SHC1, SOS1, STAT3
Column: jciinsight-7-159566-s208.xlsx-Endothelial_cells-Unnamed_69
Caption: Supplemental table 5

Genes (9): CCL2, CEBPB, FOS, GSK3B, JUN, MAPK1, MAPK11, MAPK12, NFKBIA
Column: jciinsight-7-159566-s208.xlsx-Endothelial_cells-Unnamed_73
Caption: Supplemental table 5

Genes (38): ATP5F1B, ATP5F1D, ATP5F1E, ATP5ME, ATP5MF, ATPAF2, COX15, COX5B, COX6A1, COX6B1, COX6C, COX7A2, COX7B, COX7C, COX8A, MT-CO2, MT-ND3, NDUFA1, NDUFA11, NDUFA13, NDUFA2, NDUFA3, NDUFA6, NDUFA9, NDUFAB1, NDUFB1, NDUFB10, NDUFB11, NDUFB2, NDUFB7, NDUFS5, NDUFS6, NDUFS8, UQCR10, UQCR11, UQCRFS1, UQCRQ, VPS9D1
Column: jciinsight-7-159566-s208.xlsx-Myeloid_cells-Unnamed_5
Caption: Supplemental table 5

Genes (67): ACLY, ACSS2, AKT1, ATG4B, ATG4D, ATP5F1B, ATP5F1D, ATP5F1E, BAX, BECN1, E2F1, EPAS1, ESRRA, G6PD, GABARAP, GABARAPL1, GADD45G, GLUD1, GOT2, GTF3C2, H1-10, H3-3A, HIF1A, HSF1, LDHA, MAP1LC3A, MAPK1, MLYCD, MT-ND3, NDUFA1, NDUFA11, NDUFA13, NDUFA2, NDUFA3, NDUFA6, NDUFA9, NDUFAB1, NDUFB1, NDUFB10, NDUFB11, NDUFB2, NDUFB7, NDUFS5, NDUFS6, NDUFS8, PAM16, PARP1, PGAM1, PGK1, POLR3D, PRKDC, RELA, RRP9, SOD2, SREBF1, STAT3, TIMM13, TIMM17B, TIMM50, TIMM8B, TOMM22, TSPO, TUBA1A, TUBA4A, UCP2, UQCRFS1, VDAC1
Column: jciinsight-7-159566-s208.xlsx-Myeloid_cells-Unnamed_9
Caption: Supplemental table 5

Paper: PMC9536259 (part 1 of 4)
